Gene lists read by software from the paper's tables and supplementary files (Rummagene). Names were converted to human gene symbols, whatever the organism studied; row order is not kept.

Genes (33): NOTCH1, SH3GL2, CFL1, BACE1, MAP2, UBE3A, DNM2, HNRNPAB, SRF, CREB1, UPF1, PSEN1, SPTBN4, MKNK2, SH3GL1, APP, PML, MKNK1, DLG4, NTRK2, KAT5, EEF2, MEF2A, SUMO1, SH3GL3, CAMK2B, CYFIP1, FMR1, HNF4A, UBE2I, EIF4A3, RNF216, HNRNPA2B1
Column: jad-59-jad170049-s008.docx-2-Gene
Caption: components (neuron projection, GO:0043005, FDR = 2.59E-07 and neuron part, GO:0097458, FDR = 2.59E-07). **Supplementary Table 1**  Supplementary Tables  Click here for additional data file

Genes (34): CAMK2B, MAP2, DLG4, KAT5, BACE1, PSEN1, SH3GL3, SH3GL2, FMR1, MEF2A, UPF1, HNF4A, NTRK2, MKNK2, HNRNPA2B1, MKNK1, APP, PML, ARC, DNM2, SPTBN4, SH3GL1, CYFIP1, CREB1, NOTCH1, EIF4A3, RNF216, SUMO1, EEF2, SRF, UBE2I, UBE3A, HNRNPAB, CFL1
Column: jad-59-jad170049.nxml--Gene
Caption: function. Here, we collectively refer to these functionally linked genes as the “ARC complex” (**Table 1**)  Summary of genes included in the curated ARC gene complex. The ARC gene complex was divided into two subgroups: (1) the “ARC expression” subgroup included proteins implicated in the regulation of ARC transcription, mRNA processing, transport, Arc protein translation and degradation and (2) the “ARC function” subgroup included proteins that bind Arc protein or are closely associated with Arc functionSymbolARCCREB1MEF2ASRFHNF4AHNRNPABHNRNPA2B1UPF1EIF4A3MIR34AMIR193AMIR326EEF2FMR1MKNK1MKNK2CYFIP1SH3GL1SH3GL3SH3GL2DNM2CAMK2BCFL1MAP2SPTBN4DLG4NTRK2NOTCH1APPBACE1PSEN1UBE2IUBE3ARNF216SUMO1PMLKAT5

Paper: PMC5523840
